Source: Rummagene, which extracts columns of genes from supplementary tables. Genes are given as human symbols even where the study used another organism, and not in the table's order.

Genes (38): RHOB, IRF3, IFNA1, BACH1, ATF2, RHOA, MAP2K1, VHL, RASSF1, FHIT, DNMT3A, IRF1, HDAC3, ENO1, HDAC1, TP63, EP300, BIRC5, TFDP1, SMARCB1, IRF5, DDIT3, ETS2, BNIP3L, SP1, MYC, YY1, RAC1, TWIST1, TP73, CTNNB1, CCL5, IL1A, PPARG, XBP1, CCND1, RAF1, PTGS2
Column: bbi-7-2013-097.pdf-14-Unnamed_0; bbi-7-2013-097.nxml--Data-Driven_Nodes_Added_to_DACS_Network
Caption: HYPs, with 28 of the 30 (93%) predicted in directions consistent with increased OIS (**Table 2**)  Nodes from the oncogene-induced senescence submodel of the DACS Network that are predicted as HYPs by RCR on the GSE28464 test data setGSE28464Predicted in consistent directionsBNIP3Lcell agingETS2FOXO1gtpof(Ras family Hs)HBP1HRASHRAS mutated at G12VIFNGIL1Akaof(MAP2K1)kaof(MAP2K6)kaof(MEK Family Hs)kaof(p38 MAPK family Hs)kaof(RAF1)LIFMAP2K1MAP2K6MIFOncogene induced senescenceOSMPPBPRAF1RAS Family HsSMARCB1taof(ETS2)taof(FOXO1)VEGFAPredicted in inconsistent directionsKRASKRAS mutated at G12V

Genes (13): ETS1, CDKN2A, BMI1, EZH2, EED, SMARCB1, HDAC3, SP1, ETS2, YY1, PPARG, GLI2, HBP1
Column: bbi-7-2013-097.pdf-15-Unnamed_0; bbi-7-2013-097.pdf-16-Test_Data_setRegulation_of_CDKN2A_HYPs_Expected; bbi-7-2013-097.nxml--Regulation_of_CDKN2A

Genes (14): IL6ST, IL13, IRF1, HGF, CXCL8, IL1B, CXCL1, ING1, CCL2, IFNA1, CSF2, CDKN1A, BRCA1, CDKN2A
Column: bbi-7-2013-097.pdf-15-Expected

Genes (26): TNFRSF1A, TFDP1, E2F3, RBL2, BRCA1, ING1, IFNA1, E2F1, ENO1, E2F2, CDKN1A, HGF, RAF1, CDKN2A, IL6ST, PTEN, CCL2, RB1, CCND1, CXCL8, IL13, CSF2, CXCL1, IRF3, IL1B, IRF1
Column: bbi-7-2013-097.pdf-16-Unnamed_1; bbi-7-2013-097.nxml--Regulation_by_Tumor_Suppressors_HYPs

Genes (10): RELA, VEGFA, CEBPB, CCL5, CXCL8, CCL2, CXCL1, IL13, IL1A, IFNG
Column: bbi-7-2013-097.pdf-17-Transcriptional_Regulation_of_the_SASP_HYPs; bbi-7-2013-097.nxml--Transcriptional_Regulation_of_the_SASP_HYPs

Genes (17): MAP2K1, MAP2K6, RAF1, BNIP3L, HRAS, OSM, HBP1, IFNG, IL1A, PPBP, FOXO1, KRAS, VEGFA, SMARCB1, MIF, ETS2, LIF
Column: bbi-7-2013-097.nxml--Oncogene_Induced_Senescence_HYPs

Paper: PMC3596057
